Paper: PMC6288131
Source: Rummagene, which extracts columns of genes from supplementary tables. Genes are given as human symbols even where the study used another organism, and not in the table's order.

Column: 41467_2018_7524_MOESM5_ESM.xlsx-Drugs_that_target_epi_genes-Gene_target
Caption: Supplementary Data 2
Genes (8): GABRA2, GJA1, GRIK1, KCNN2, PNPO, SCN1A, SCN2A, SCN3A

Column: 41467_2018_7524_MOESM4_ESM.xlsx-Biological_prioritization_crite-Gene_symbol
Caption: Supplementary Data 1
Genes (145): ADCY7, ATAD2B, ATXN1, BCKDK, BCL11A, BCL7C, BRD7, CBX1, CCDC112, CDK5RAP3, CFAP119, CNEP1R1, COBLL1, COPZ2, CSRNP3, CTF1, FAM184A, FAM228A, FAM228B, FANCL, FBRS, FBXL19, FKBP1B, FUS, GABRA2, GABRG1, GALNT3, GJA1, GLS, GMPS, GNPDA2, GRIK1, HEATR3, HIBCH, HOXB1, HOXB13, HOXB2, HOXB3, HOXB4, HOXB5, HOXB6, HOXB7, HOXB8, HOXB9, HSD3B7, INPP1, ITGAM, ITGAX, ITSN2, KAT8, KCNAB1, KCNN2, KLHL29, KPNB1, KRTAP11-1, KRTAP13-3, KRTAP13-4, KRTAP15-1, KRTAP19-1, KRTAP19-2, KRTAP19-3, KRTAP19-4, KRTAP19-5, KRTAP19-6, KRTAP19-7, KRTAP19-8, KRTAP20-1, KRTAP20-2, KRTAP20-3, KRTAP20-4, KRTAP21-1, KRTAP21-2, KRTAP21-3, KRTAP22-1, KRTAP22-2, KRTAP6-1, KRTAP6-2, KRTAP6-3, KRTAP8-1, LRRC46, MFSD2B, MFSD6, MISO1, MRPL10, NAB1, NEMP2, NFE2L1, NPEPPS, ORAI3, OSBPL7, PCDH7, PFN4, PGGT1B, PHKG2, PLCH1, PNPO, PRAC1, PRR14, PRR15L, PRSS36, PRSS53, PRSS8, PTPRK, PYCARD, PYDC1, QTMAN, RNF40, SCN1A, SCN2A, SCN3A, SCN7A, SCN9A, SCRN2, SETD1A, SF3B6, SKAP1, SLC33A1, SNX11, SP2, SP6, SRCAP, STAT1, STAT4, STMND1, STX1B, STX4, TBC1D32, TBKBP1, TBX21, TENT4B, THEMIS, TP53I3, TRIM36, TRIM72, TTC21B, UBXN2A, VKORC1, VRK2, WDCP, ZEB2, ZNF423, ZNF629, ZNF646, ZNF668, ZNF689
